Paper: PMC11650276
Gene lists read by software from the paper's tables and supplementary files (Rummagene). Names were converted to human gene symbols, whatever the organism studied; row order is not kept.

Column: mmc1.xlsx-Upregulated_DEGs-Gene
Genes (249): AHDC1, AJM1, ALDOA, AMOTL2, ANTKMT, APC2, ARMC5, B3GNT7, BAD, BCAR1, C11orf96, C1QTNF3, C1QTNF8, C1orf159, CAPN15, CAPN6, CARNS1, CBARP, CBX4, CCDC107, CCDC124, CCDC85B, CCN2, CDKN1C, CDT1, CEBPD, CEP170B, CHAD, CHADL, CHPF, CHTF18, CILP2, CKB, CLEC11A, CLEC3A, CLEC3B, CLIC3, CNMD, COL11A2, COL1A1, COL2A1, COL5A1, COL6A1, COL9A2, COL9A3, COPE, CPLX1, CPTP, CRIP2, CSNK1G2, CSPG4, CTSD, CYBA, DDIT4, DEGS2, DOHH, DOK1, DOT1L, DSG3, DVL1, EFHD1, EMILIN1, EPN1, EPS8L2, EPYC, FAM110A, FAM43B, FASN, FBLN2, FBRSL1, FBXL15, FBXL19, FBXO46, FGFBP2, FGFR3, FGFRL1, FLRT1, FLYWCH2, FRZB, FSCN1, FTH1, FZD9, GABRE, GAS2L1, GDF10, GDF15, GFER, GNA11, GNG5, GPAA1, GPC1, GPRC5C, GPSM1, H2AC11, H2AC12, H2AC16, H2AX, H2BC15, H2BC17, H2BC7, HHIP, HIC1, HRCT1, HS3ST3A1, HSPB1, HSPB6, ICAM5, IER5L, IGSF9, ISM1, ITIH5, ITIH6, JOSD2, JUNB, JUND, LMO1, LOC102724023, LOXL2, LRFN4, MACROD1, MAFK, MAMDC4, MAPK8IP2, MATN4, MDFI, MEGF8, METRN, METRNL, MIB2, MMP28, MN1, MRPL2, MRPL57, MTLN, MXD3, MYORG, MYPOP, MZT2A, NCLN, NDOR1, NDUFS7, NKX3-2, NPDC1, NUBP2, NUDT22, NUDT8, NYAP1, P2RY6, PANX2, PCBP1, PCDHB6, PCSK4, PDZD4, PENK, PIEZO1, PIM3, PITX1, PKD1, PKMYT1, PKP3, PLD4, PLEC, PLXNB3, PPDPF, PPP1R16A, PPP1R35, PROK1, PRR12, PRR7, PRRX2, PTP4A3, PWWP2B, RAB24, RAB43, RABAC1, RAI1, RAMP1, RASSF7, RAVER1, REEP4, RGCC, RGS19, RNF208, RRS1, S100A1, SAC3D1, SAMD11, SCAF1, SCAND1, SCARF2, SCRIB, SCX, SDK2, SELENOH, SHROOM2, SIX5, SLC25A10, SLC25A22, SLC2A4RG, SLC39A4, SLC44A2, SLC7A5, SLPI, SMOC2, SNORC, SOX8, SPHK2, SPPL2B, SRPK3, SSBP4, SSTR5, STBD1, STUB1, TAFA5, TAS1R1, TEKTIP1, TLNRD1, TMC6, TMEM121, TMUB1, TNNT3, TONSL, TP53I13, TPRN, TRABD, TRMT61A, TRPV4, TSC22D4, TSPO, TTYH3, TUBB2A, TUBB2B, VASN, VWA1, WDR24, YDJC, ZBTB45, ZFPM1, ZGPAT, ZNF205, ZNF385B, ZNF469, ZNF503, ZNF579, ZNF598, ZNF628, ZNF837, ZNF865, ZNHIT2

Column: mmc1.xlsx-Downregulated_DEGs-Gene
Genes (114): ABCA6, ABCA8, ALDH1A2, AMPH, ANKRD29, APOL1, APOL3, AQP9, BATF2, BST2, C3, C5orf46, CADM3, CBX7, CFB, CHI3L1, CLIC2, CMPK2, DDO, DDX60, DDX60L, DOCK2, DPYD, DRAM1, DRAXIN, DTNA, DTX3L, ERAP2, EVI2A, FAM124A, FAT3, FSIP1, GBP1, GBP2, GBP3, GBP4, GSKIP, HERC5, HERC6, HOPX, HSD11B1, HSD17B11, HSPE1, IFI16, IFI27, IFI44, IFI44L, IFIH1, IFIT1, IFIT1B, IFIT2, IFIT3, IFITM1, KCNMB1, KCNT2, KLKB1, LPAR6, LRRK2, MME, MMP1, MX2, NLGN4X, NLRC5, OAS1, OAS2, OAS3, OASL, PARP12, PARP14, PCSK1, PHLDB2, PLAAT3, PLAAT4, PRXL2A, PSMB9, PTPN22, RAB37, REPS2, RGS4, RIGI, RSAD2, RTP4, S100A7A, S1PR1, SAA1, SAMD12, SAMD9, SCG5, SELENOP, SLC19A3, SLC22A4, SLC6A15, SOD2, SP110, SYT7, TGFBR3, TLR2, TLR3, TMEM26, TNFSF10, TOM1L1, TPRG1, UBA7, VAV3, VCAM1, VIT, XAF1, ZMAT1, ZNF124, ZNF33B, ZNF483, ZNF597, ZNF670, ZNF844
